Paper: PMC9107710
Gene lists read by software from the paper's tables and supplementary files (Rummagene). Names were converted to human gene symbols, whatever the organism studied; row order is not kept.

Column: 12014_2022_Article_9354.nxml--Gene_name
Caption: 18 of which were decreased in AD subjects compared to cognitively healthy controls (Table **2**)  List of top 64 proteins significantly differing in abundance between AD and control subjects in the EMIF-AD cohortYWHAZYWHAEUCHL1SMOC1YWHAGNEFLPGAM1FABP3GDI1NPTX2PPIAPGK1DDAH1MAPTMIFALDOAFKBP1ANRGNSTMN1MDH1MAN1A1NPTXRVASNGDACKBEFEMP1CHI3L1GPIHPRT1FRZBVGFGMFBMSLNTK2SELENBP1S100A1GAP43HTRA1CALM1ENO1YWHABSPON1TMSB4XSPP1VSIG4PCSK1PKMTXNCHGBCDH8GANABPDYNPRDX1MANEALCXCL16FCGR3AEPHA5ADGRB2ENO2PTPRN2SCG2NPYPEBP1PENK
Genes (64): ADGRB2 ALDOA CALM1 CDH8 CHGB CHI3L1 CKB CXCL16 DDAH1 EFEMP1 ENO1 ENO2 EPHA5 FABP3 FCGR3A FKBP1A FRZB GANAB GAP43 GDA GDI1 GMFB GPI HPRT1 HTRA1 MAN1A1 MANEAL MAPT MDH1 MIF MSLN NEFL NPTX2 NPTXR NPY NRGN PCSK1 PDYN PEBP1 PENK PGAM1 PGK1 PKM PPIA PRDX1 PTPRN2 S100A1 SCG2 SELENBP1 SMOC1 SPON1 SPP1 STMN1 TK2 TMSB4X TXN UCHL1 VASN VGF VSIG4 YWHAB YWHAE YWHAG YWHAZ
